Paper: PMC8561399
Source: Rummagene, which extracts columns of genes from supplementary tables. Genes are given as human symbols even where the study used another organism, and not in the table's order.

Column: mbio.02313-21-st004.xlsx-in_vivo_CSF_vs_YPD_DEG_chr4_13-H99_gene
Genes (5): SMG1 OTUB1 TM2D2 TRIM21 URM1
